Paper: PMC9723242 (part 1 of 2)
Gene lists read by software from the paper's tables and supplementary files (Rummagene). Names were converted to human gene symbols, whatever the organism studied; row order is not kept.

Column: Table1.XLSX-common_genes-58_Common_genes
Caption: Click here for additional data file
Genes (54): AADAC, ABCB11, ABCB4, ACSM2A, ADH1B, ADH4, APOA1, APOA5, APOC3, AQP9, ASPDH, BHMT2, CCL16, CDH1, CES2, CFHR5, CPN2, CRP, CYBA, CYP2C9, CYP8B1, DCXR, FMO3, GLYAT, GPX2, HAL, HAO1, HLA-DRA, HLA-DRB1, HP, HPD, HPR, KNG1, LCN2, LDHD, LECT2, MAT1A, NAGS, OTC, PAH, PRR15L, PTGR1, QSOX1, SAA1, SAA2-SAA4, SLC22A7, SLC27A5, SLC6A12, SPHK1, SPINT1, SPINT2, SULT2A1, TIMP1, TRNP1

Column: Table1.XLSX-cluster_2_vs_cluster_1-DEGs_between_cluster_1_and_cluster_2
Caption: Click here for additional data file
Genes (1084): A1BG, A4GALT, AADAC, ABAT, ABCB11, ABCB4, ABCC1, ABCG5, ABCG8, ABHD17C, ABR, ACMSD, ACOT12, ACOX2, ACSL1, ACSM1, ACSM2A, ACSM2B, ACSM5, ACTA2, ADAM9, ADAMTS1, ADAMTS2, ADAMTS9, ADAMTSL2, ADCY3, ADGRA2, ADGRE5, ADGRG1, ADH1A, ADH1B, ADH4, ADH6, ADM, ADORA1, ADRA2A, AEBP1, AFM, AGMAT, AGMO, AGR2, AGRN, AGXT, AHSG, AKAP12, AKAP7, AKR1B1, AKR1C4, AKR1D1, ALB, ALDH1A1, ALDH1L1, ALDH2, ALDH6A1, ALDOA, ALDOB, ALKAL2, ALOX5, ALOX5AP, AMBP, AMDHD1, AMOTL2, ANG, ANGPTL2, ANGPTL3, ANGPTL8, ANKRD1, ANO9, ANTXR1, ANXA1, ANXA13, ANXA2, ANXA3, ANXA4, ANXA5, APCDD1, APOA1, APOA2, APOA5, APOB, APOBEC3C, APOC1, APOC2, APOC3, APOE, APOF, APOH, APOM, APP, AQP1, AQP9, ARG1, ARHGDIB, ARHGEF17, ARHGEF25, ARID3C, ARL14, ARL4C, ARMCX1, ARMCX2, ARMCX3, ARNT2, ASAH1, ASAP1, ASGR1, ASGR2, ASNS, ASPDH, ASPN, ATN1, ATP1A1, ATP1B3, AXL, AZGP1, B3GNT3, B3GNT7, B3GNT9, B4GALNT4, B4GALT5, BAAT, BACE2, BAMBI, BASP1, BDH1, BGN, BHLHE41, BHMT, BHMT2, BICC1, BIRC3, BTG2, C11orf96, C12orf75, C1QA, C1QB, C1QC, C1QTNF1, C1orf116, C2, C3, C4BPA, C4BPB, C6orf132, C7, C8A, C8B, CA9, CACNA1H, CAPG, CAPN6, CAV1, CAV2, CAVIN1, CBX6, CCDC3, CCDC80, CCDC9B, CCL15, CCL16, CCL19, CCL2, CCL21, CCL25, CCN1, CCN2, CCN3, CD14, CD24, CD248, CD44, CD53, CD74, CD93, CDCP1, CDH6, CDHR5, CDO1, CDR2L, CEACAM7, CERCAM, CES1, CES2, CES3, CFB, CFHR1, CFHR2, CFHR3, CFHR4, CFHR5, CFTR, CHAD, CHD3, CHST11, CHST13, CHST3, CHST4, CHSY1, CKB, CLCF1, CLDN10, CLDN14, CLDN15, CLDN4, CLEC11A, CLIC6, CLIP2, CLIP3, CLSTN1, CMBL, CMTM3, COL10A1, COL12A1, COL14A1, COL16A1, COL1A1, COL1A2, COL3A1, COL4A1, COL4A2, COL5A1, COL5A2, COL6A1, COL6A2, COL6A3, COL9A2, COMP, COTL1, CPB2, CPN1, CPN2, CPS1, CPXM1, CRABP2, CREB3L1, CREB3L3, CRIM1, CRISPLD2, CRP, CRYAB, CRYL1, CSF1, CSF1R, CSGALNACT1, CTBP2, CTHRC1, CTNND2, CTSC, CTSE, CTSK, CTTNBP2NL, CTXN1, CXCL1, CXCL12, CXCL14, CXCL5, CXCL6, CXCL8, CXCR4, CYB5A, CYBA, CYBB, CYBRD1, CYP17A1, CYP1B1, CYP27A1, CYP2A13, CYP2A6, CYP2A7, CYP2B6, CYP2C9, CYP2D6, CYP2D7, CYP2J2, CYP3A7, CYP4A11, CYP4A22, CYP4F11, CYP4F12, CYP4F2, CYP4F3, CYP7A1, CYP8B1, CYS1, DAB2, DAO, DBN1, DCDC2, DCN, DCXR, DDR1, DEFB1, DGAT2, DIO1, DKK3, DLG3, DMGDH, DMKN, DNER, DPT, DPYS, DPYSL2, DPYSL3, DRAM1, DSG2, DUOX2, DUOXA2, DUSP4, DUSP5, EBP, ECHDC3, ECM1, EDN1, EDNRA, EFEMP1, EFEMP2, EFNB2, EGR1, EHD2, EHF, EHHADH, ELF3, ELF4, ELK3, ELN, ELOVL7, EMILIN1, EMP3, ENC1, ENDOD1, ENHO, ENO2, ENPP7, EPCAM, EPHA1, EPHA2, EPHA3, EPHB6, EPHX1, EPHX2, EPS8L1, EPS8L3, ESPN, ESRP1, ETNK2, ETNPPL, ETS1, ETV4, EVA1A, EVC, EZR, F10, F11, F12, F13B, F2, F2R, F2RL1, F3, F5, F7, F9, FA2H, FABP1, FAM117B, FAM171A1, FBLIM1, FBLN1, FBLN2, FBLN5, FBN1, FBP1, FCGR3A, FCN3, FDCSP, FETUB, FGA, FGB, FGFR1, FGFR2, FGG, FGGY, FGL2, FHL2, FHL3, FHOD1, FIBIN, FILIP1L, FJX1, FKBP10, FLNA, FMNL2, FMO3, FMO5, FMOD, FNDC1, FNDC5, FOS, FOSL2, FPR3, FSCN1, FSTL1, FSTL3, FTCD, FUOM, FUT4, FXYD1, FXYD2, FXYD5, FZD1, FZD7, G6PC1, G6PD, GABBR1, GAL3ST1, GALK1, GALNT18, GAMT, GBA3, GBP7, GCGR, GCK, GCNT3, GEM, GGT1, GGT5, GJA1, GLIPR2, GLIS2, GLIS3, GLS, GLTPD2, GLYAT, GLYATL1, GLYCTK, GMIP, GNMT, GOLGA7B, GOLM1, GOLT1A, GPAM, GPC3, GPC4, GPLD1, GPNMB, GPR183, GPR88, GPRC5B, GPRIN2, GPT, GPX8, GRAMD1A, GSTA1, GSTA2, GSTP1, GUCY1A1, GUCY1B1, GYPC, GYS2, H2AC25, HAAO, HAGH, HAL, HAMP, HAND2, HAO1, HAO2, HCN3, HDAC7, HEG1, HES4, HEYL, HGD, HID1, HIF1A, HJV, HK1, HK2, HKDC1, HLA-DMB, HLA-DOA, HLA-DPA1, HLA-DPB1, HLA-DQA1, HLA-DQA2, HLA-DQB2, HLA-DRA, HLA-DRB1, HLA-DRB5, HMGA1, HMGCS2, HNF1B, HNF4A, HOMER3, HP, HPD, HPN, HPR, HPX, HRG, HSD11B1, HSD17B13, HSD17B14, HSD17B6, HSPB6, HSPB8, HSPG2, HTRA3, HUNK, ICAM1, ID1, ID3, ID4, IER3, IER5L, IFI16, IFITM1, IFNGR2, IFT57, IGFBP2, IGFBP3, IGFBP5, IGFBP6, IGFBP7, IGSF23, IGSF3, IL18, IL27, IL2RG, IL33, IMPDH1, INHBC, INMT, INSIG1, IQGAP1, ISLR, ISYNA1, ITGA2, ITGA3, ITGAV, ITGB1, ITGB4, ITIH1, ITIH3, ITIH5, ITM2C, ITPR3, JAG1, JAG2, JCHAIN, JUNB, KCNE4, KCNJ16, KCNK5, KCNQ1, KCTD12, KCTD17, KHK, KIF12, KIF3C, KIRREL1, KLF15, KLF2, KLF5, KLKB1, KNG1, KRT19, KRT23, KRT7, KRT80, KRTCAP3, LAD1, LAMA2, LAMA5, LAMB1, LAMC1, LAMC2, LAMP5, LAPTM5, LBH, LCN2, LDAF1, LDHB, LDHD, LDOC1, LEAP2, LECT2, LGALS1, LGALS3, LGALS3BP, LGALS9, LHFPL6, LIF, LIMA1, LIMCH1, LIMK1, LIMK2, LOXL1, LOXL2, LOXL4, LPAR2, LPCAT1, LPCAT4, LRFN4, LRRC32, LTB, LTBP1, LTBP2, LTBP4, LUM, LXN, LY6E, LYPD1, LYPD6B, LYZ, MACROH2A2, MAP7D1, MAPK13, MAPRE1, MARCKS, MARCKSL1, MARVELD1, MASP2, MAT1A, MCAM, MDFI, MDFIC, MEGF6, METRNL, MFAP2, MFAP4, MFGE8, MFSD6, MGAT5, MGP, MICAL1, MISP, MLXIPL, MMP11, MMP14, MMP2, MMP7, MMP9, MOGAT2, MOGAT3, MOXD1, MPZL1, MRC2, MS4A6A, MSC, MSMO1, MSN, MSRB3, MST1, MT1E, MT1F, MT1G, MT1H, MTCL1, MTHFD2, MTTP, MUC1, MUC13, MUC6, MXRA5, MXRA8, MYADM, MYC, MYH11, MYL9, MYLIP, MYO10, MYOF, MYRF, NAGS, NAT8, NBEAL2, NBL1, NCEH1, NCF2, NCK2, NCS1, NDN, NECAB2, NEO1, NES, NEURL3, NFE2L3, NGFR, NIBAN2, NICOL1, NNMT, NOTCH1, NOTCH3, NPDC1, NPNT, NPTX2, NQO1, NR1I2, NR1I3, NRARP, NRP1, NRSN2, NTN4, NTS, NUAK2, NXN, NXPH4, OAT, OLFML2B, OLFML3, OR2I1, ORM1, ORM2, OSGIN1, OSMR, OTC, OXER1, P3H3, PACS1, PAEP, PAH, PAM, PAMR1, PAPLN, PAQR5, PCK1, PCK2, PCSK1N, PDGFD, PDGFRA, PDGFRB, PDLIM7, PDP1, PEBP1, PELI1, PFKFB1, PFKFB3, PFKM, PFKP, PFN2, PGLYRP2, PHLDA1, PHLDA2, PHLDA3, PHLDB1, PHYH, PI3, PIP4P2, PIPOX, PITX1, PKD2, PKHD1, PKLR, PKM, PKP3, PLA2G12B, PLAT, PLAU, PLAUR, PLBD1, PLCD3, PLEKHA2, PLEKHB2, PLG, PLK2, PLP2, PLPP2, PLSCR1, PLTP, PLXNA1, PMEPA1, PMP22, PNMA1, PNMA6A, PODN, PODXL, PON1, PON3, POSTN, PPP1R15A, PPP1R18, PPP1R9B, PRAP1, PRELP, PRG4, PRKX, PRMT2IP, PRNP, PROC, PROCR, PRODH2, PROM1, PROZ, PRSS22, PRSS23, PRSS8, PTAFR, PTGDS, PTGES, PTGFRN, PTGIS, PTP4A3, PTPRM, PTPRS, PXDN, PXMP2, PYCARD, QPRT, QSOX1, RAB11FIP5, RAB20, RAB25, RAB31, RAB34, RAB3IL1, RAC2, RAI2, RAMP1, RAP1GAP, RARG, RARRES2, RASA3, RASEF, RASSF8, RBMS2, RBP1, RBP4, RBP5, RBPMS, RCAN2, RCC2, RDH16, REEP6, RENBP, RGN, RGS1, RGS2, RGS4, RHOV, RIDA, RNASE6, RNF145, RORC, RRAD, RTL6, RTL8B, RTP3, RUSC2, S100A11, S100A4, S100A6, SAA4, SARDH, SCCPDH, SCD5, SCRN1, SCTR, SDC3, SDS, SEC14L2, SEL1L3, SELENBP1, SELENOM, SELENON, SELENOW, SEMA3C, SEMA6A, SEPTIN2, SERPINA10, SERPINA11, SERPINA4, SERPINA5, SERPINA6, SERPINA7, SERPINC1, SERPIND1, SERPINE1, SERPINE2, SERPINF1, SERPINF2, SERPINH1, SFRP4, SFRP5, SFXN3, SGPP2, SH2D3A, SH3BGRL, SH3RF1, SH3YL1, SHD, SHMT1, SINHCAF, SLC10A1, SLC12A2, SLC13A5, SLC16A3, SLC17A2, SLC1A5, SLC22A1, SLC22A7, SLC22A9, SLC25A47, SLC27A2, SLC27A5, SLC2A1, SLC2A2, SLC34A2, SLC38A1, SLC38A3, SLC38A4, SLC39A5, SLC39A6, SLC44A2, SLC44A3, SLC47A1, SLC4A3, SLC4A4, SLC51A, SLC51B, SLC6A1, SLC6A12, SLC6A6, SLC6A8, SLC75A1, SLC7A1, SLC7A7, SLC9A1, SLCO1B1, SLCO2B1, SLFN13, SMARCD3, SMIM22, SMOX, SNAI1, SNAP25, SNX10, SOCS3, SOD3, SORD, SOX4, SOX9, SPARC, SPART, SPHK1, SPI1, SPINT1, SPINT2, SPNS2, SPON1, SPP1, SPP2, SPRED1, SRC, SRGN, SRPX, SRPX2, ST14, STING1, STK39, STMN2, STMN3, STX3, SULF1, SULF2, SULT2A1, SYDE1, SYK, SYNGR1, SYT13, SYT7, TACC1, TACSTD2, TAGLN, TAT, TAX1BP3, TBC1D9, TC2N, TCEAL3, TCEAL9, TCIM, TEAD2, TEAD4, TES, TESC, TF, TFPI2, TFR2, TGFA, TGFB1, TGFB2, TGFB3, THBD, THBS1, THBS2, THRSP, THY1, TIMP1, TIMP2, TINAGL1, TLCD3A, TM4SF1, TM4SF5, TM6SF2, TM7SF2, TMC4, TMC5, TMC6, TMEM119, TMEM132A, TMEM156, TMEM176A, TMEM176B, TMEM45B, TMEM51, TMEM54, TMEM82, TMPRSS3, TMPRSS6, TMSB10, TMSB4X, TMT1A, TNC, TNFAIP2, TNFRSF11B, TNFRSF19, TNFRSF21, TOR4A, TP53I11, TPM2, TPM4, TPPP3, TRIM47, TRIM55, TRIP10, TRNP1, TSPAN15, TSPO, TTC36, TTC39A, TTR, TTYH3, TUBA1A, TUBB6, TUSC3, TWSG1, UAP1L1, UCHL1, UCP2, UGT2B10, UGT2B4, UGT2B7, UNC13D, UNC5B, UNC5CL, UPB1, UROC1, USH1C, VANGL2, VASP, VCAN, VCL, VEPH1, VIM, VSNL1, VTCN1, VTN, WDR72, WFDC2, WIPF1, WLS, WNK2, WNT7B, WWTR1, XDH, XPNPEP2, YBX3, YWHAZ, ZBTB4, ZDHHC1, ZDHHC7, ZG16, ZG16B, ZNF703, ZSWIM4

Column: Table1.XLSX-cluster_2_and_cluster_3-DEGs_between_cluster_2_and_cluster_3
Caption: Click here for additional data file
Genes (1093): AADAC, ABCB1, ABCB11, ABCB4, ABCC2, ABCC4, ABCG2, ABHD1, ABHD11, ABHD3, ABHD6, ABLIM1, ABRACL, ACACB, ACE2, ACKR2, ACMSD, ACP5, ACSL4, ACSL5, ACSL6, ACSM2A, ACSM3, ACSM5, ACSS3, ACTN2, ADAMTS17, ADCY8, ADGRA3, ADGRG5, ADH1B, ADH1C, ADH4, ADH6, ADI1, ADM, ADM2, ADRA1B, ADRA2C, ADRB2, AFP, AGMO, AGPAT2, AGPAT5, AGXT, AHCY, AHR, AKR1B10, AKR1C1, AKR1C2, AKR1C4, AKR1D1, AKR7A3, ALAS1, ALB, ALDH1A1, ALDH1B1, ALDH1L1, ALDH3A1, ALDH3A2, ALDH4A1, ALDH8A1, ALDOB, ALDOC, ALPL, ALS2CL, AMACR, AMER1, AMOTL1, ANGPTL8, ANKFN1, ANKH, ANKRD37, ANO1, ANPEP, ANXA13, AOX1, APBA1, APCDD1, APCS, APMAP, APOA1, APOA5, APOC2, APOC3, APOE, APP, AQP3, AQP6, AQP9, AR, ARG1, ARHGEF26, ARHGEF28, ARID3A, ARL4A, ARL4D, ARRDC2, ARSF, ART4, ASF1B, ASIC1, ASL, ASPDH, ASPG, ASPH, ASPSCR1, ATF5, ATOH8, ATP2B2, ATP6V0E2, AURKB, AVPR1A, AXIN2, B2M, BAAT, BAG3, BAIAP2L1, BAIAP2L2, BAMBI, BATF, BBOX1, BBS2, BCAM, BCAP31, BCHE, BCL2L1, BCL2L10, BCL6, BEX2, BEX3, BEX4, BEX5, BHMT2, BIK, BIRC5, BLCAP, BLVRB, BMP1, BMP4, BOK, BPIFB2, BPNT2, BSPRY, BST2, BTN3A1, C1QL1, C1QTNF1, C1QTNF3, C1S, C1orf210, C1orf53, C2, C20orf204, C3orf85, C4A, C4B, C4BPA, C8A, C9orf152, CAAP1, CABYR, CACNG4, CAMK1D, CAP2, CAPG, CAPN5, CARHSP1, CAV2, CAVIN2, CBLC, CBLN4, CBR1, CCDC170, CCDC196, CCL16, CCL20, CCL25, CCN1, CCNA2, CCNB1, CCNB2, CCND1, CCNE1, CCNP, CD24, CD36, CD44, CD55, CD5L, CD74, CD81, CDA, CDC14B, CDC20, CDC42EP1, CDC6, CDCA5, CDCA8, CDH1, CDH22, CDK1, CDK6, CDKN3, CDT1, CEBPA, CEBPG, CEMIP2, CENPM, CENPW, CENPX, CES1, CES2, CFHR4, CFHR5, CFI, CGN, CGREF1, CH25H, CHAD, CHEK2, CHI3L1, CHST13, CHST15, CHST7, CILK1, CKMT2, CLDN1, CLDN15, CLDN2, CLDN3, CLDN7, CLGN, CLRN3, CNGA1, CNNM1, CNPY3, CNTFR, CNTNAP2, COBLL1, COCH, COL2A1, COL7A1, COQ8A, COX7B2, COXFA4L3, CPE, CPLX2, CPN2, CPPED1, CRIM1, CRLS1, CROT, CRP, CRTAP, CRYAB, CRYZ, CSAG1, CST1, CSTA, CTAG2, CTH, CTNNA2, CTNND2, CUX2, CXCL16, CYB5B, CYBA, CYFIP2, CYP1A1, CYP1A2, CYP1B1, CYP27A1, CYP2A13, CYP2A6, CYP2A7, CYP2B6, CYP2C18, CYP2C9, CYP2E1, CYP3A4, CYP3A7, CYP4F11, CYP4F22, CYP7A1, CYP7B1, CYP8B1, DBH, DCXR, DDR1, DDX3Y, DDX60, DEPDC7, DGAT2, DHCR7, DIPK1B, DISP1, DKK3, DKK4, DLK1, DMRTA1, DNAJC12, DNAJC4, DOP1B, DPP4, DPYD, DSG1, DSG2, DSN1, DTX1, DTX4, DUSP9, DYNC1I1, E2F1, EBF4, EBPL, ECE1, ECM2, EEF1A2, EEPD1, EFR3A, EGFR, EIF1AY, EIF3E, EIF4EBP3, ELFN2, ELOVL7, ENC1, ENHO, ENO3, ENPEP, ENPP2, ENPP4, ENTPD8, EPB41L1, EPB41L4B, EPCAM, EPDR1, EPHA1, EPHB2, EPHB4, EPOP, EPPK1, EPS8L3, EPSTI1, ERAP2, ERBB2, ERICH5, ERLN, EVA1A, EXOC3L4, EXPH5, F11R, F2, FABP1, FADS1, FADS2, FAHD2B, FAM110C, FAM169A, FAM171A1, FAM3B, FAM43A, FAM8A1, FAS, FAT1, FBLIM1, FBP1, FBXL5, FBXO17, FBXO27, FBXO31, FBXO32, FCAMR, FDCSP, FERMT1, FES, FETUB, FGF2, FGFR2, FGFR3, FGGY, FLNC, FMO1, FMO3, FNDC5, FNIP2, FOSL2, FOXA3, FOXM1, FOXN4, FOXRED2, FRMD3, FST, FURIN, FXYD1, FXYD2, FZD5, GABARAPL1, GADD45G, GAL3ST1, GALK1, GASK1A, GBP3, GCGR, GCK, GFRA1, GGH, GHR, GINS1, GLDC, GLS, GLS2, GLT1D1, GLTPD2, GLUD1, GLUL, GLYAT, GMPR, GNAI1, GNAL, GNAZ, GNB5, GNG4, GNMT, GOLGA7B, GOT1, GPAM, GPAT4, GPC3, GPC5, GPC6, GPHN, GPLD1, GPR162, GPR37, GPR88, GPSM1, GPT2, GPX2, GPX3, GPX7, GREB1, GREM2, GRHPR, GRK3, GRPR, GSTA1, GSTM3, GSTT2B, GTSF1, GUCA2B, H2AC6, H2AC8, H2BC4, H2BC5, HABP2, HABP4, HACD2, HADH, HAL, HAMP, HAO1, HAO2, HEPACAM, HEXA, HGD, HHIPL2, HIBADH, HKDC1, HLA-B, HLA-C, HLA-DMA, HLA-DRA, HLA-DRB1, HLA-DRB5, HLA-E, HLF, HMGB3, HMGCS2, HMOX2, HOOK1, HOOK2, HOXA3, HP, HPD, HPGD, HPR, HRG, HS3ST3B1, HS6ST1, HSD11B1, HSD17B13, HSD17B14, HSD17B4, HSDL2, HSPA1B, HSPB8, HTATIP2, HTR2B, ID2, IFI27, IFI44, IFI6, IFIT3, IFITM1, IFITM2, IFNGR1, IGF2, IGF2BP2, IGFALS, IGFBP1, IGSF1, IGSF3, IGSF8, IKBKG, IL13RA1, IL17RE, IL1R1, IL1RAP, IL22RA1, IL4R, INAVA, INHBB, INHBE, INSIG2, IRS1, ISG15, ITGA2, ITGA5, ITGA6, ITPKA, ITPR2, KAT2B, KCND3, KCNJ3, KCNJ8, KCNK1, KCNK5, KCNU1, KCTD17, KCTD6, KDELR3, KDF1, KIFC1, KLF5, KLF9, KLHDC9, KLHL21, KLHL23, KLK4, KNG1, KRT7, L3HYPDH, LACTB2, LAD1, LAMA3, LAP3, LARGE2, LCN2, LDHD, LECT2, LEF1, LENG9, LGALS4, LGALS8, LGR4, LGR5, LIG1, LIN7A, LMNB1, LMOD1, LPCAT2, LPIN1, LRP1, LRRC1, LRRC28, LRRC3, LRRC31, LSR, LURAP1L, LY96, LYPLAL1, LYZ, MAB21L4, MAFB, MAGEA1, MAGEA12, MAGEA3, MAGEA6, MAL2, MAMDC4, MAP3K8, MAPK13, MARCHF8, MARVELD2, MAT1A, MAT2A, MATN2, MATN3, MBL2, MCCD1, MCM2, MCM7, MDFIC, MEGF6, MEP1A, MERTK, MEST, METRN, MGLL, MGST1, MID1, MINPP1, MIS18A, MKI67, MME, MMP11, MMP24, MNS1, MOGAT3, MORC4, MPZ, MSI1, MSN, MT1A, MT1E, MT1G, MT1H, MT1M, MT1X, MT2A, MTARC1, MTHFD1, MTHFS, MTMR11, MTTP, MX1, MYBL2, MYC, MYH3, MYH4, MYO1D, MYO1E, MYRIP, NAALADL1, NADK2, NAGS, NAT2, NAV2, NCK2, NECAB3, NECTIN2, NEK3, NEU4, NFATC2, NFIX, NINL, NIPAL1, NKD1, NMT2, NNMT, NOL3, NOTUM, NPL, NPR2, NPW, NQO1, NR0B2, NR2F1, NRCAM, NREP, NRM, NRP1, NRSN2, NRTN, NRXN2, NTN4, NUAK2, NUBPL, NUDT1, NUDT22, NUDT7, NUGGC, NUSAP1, OAS2, OAT, OCLN, ODAM, OIP5, OLFM2, ONECUT1, OSGIN1, OTC, OVGP1, OXER1, OXT, PACRG, PAFAH1B3, PAGE4, PAH, PALLD, PANX1, PANX2, PAPLN, PAQR9, PARP10, PARVB, PC, PCOLCE, PCP4, PCP4L1, PCSK9, PDGFA, PDX1, PEG10, PGBD1, PGC, PGCKA1, PGLYRP2, PGM5, PHGDH, PHLDA1, PHYH, PHYHD1, PHYHIPL, PI3, PIGR, PIM1, PIR, PKD2, PKDCC, PLA1A, PLA2G2A, PLA2G2C, PLAAT2, PLAAT3, PLAAT4, PLCXD1, PLD1, PLEKHA6, PLEKHG6, PLGLB2, PLP2, PLPP1, PLPPR1, PLXNC1, PNPO, POLE2, PPP1R1A, PPP1R3G, PRAG1, PRC1, PREB, PRG4, PRKAA2, PRODH, PRR15L, PRR5L, PRRG2, PRRG4, PRSS3, PRSS8, PRXL2B, PSPH, PSTPIP2, PTGDS, PTGES, PTGFR, PTGR1, PTTG1, PYROXD2, QSOX1, RAB15, RAB34, RAB3D, RABEPK, RALGAPA2, RANBP3L, RAP1GDS1, RAPGEF4, RARRES1, RASD1, RASGRF1, RASL10B, RASSF3, RASSF7, RBM24, RBP1, RDH12, RDH5, REEP6, REG1A, REG1B, REG3A, RELN, RESF1, RFC4, RFTN1, RGL3, RGMB, RGSL1, RHBDL3, RHBG, RHEX, RHOBTB1, RIPPLY1, RNASEH2A, RNASEL, RND1, RNF128, RNF43, RNLS, ROCK2, RPS4Y1, RRM2, RSPO2, RTN4R, RTN4RL2, RUNDC3B, RXRG, S100A1, S100A14, S100A16, S1PR2, SAA1, SAA2, SAA2-SAA4, SAA4, SACK1G, SAT1, SBSPON, SCD, SCG5, SCGN, SDC4, SDCBP, SDCBP2, SDS, SDSL, SEC14L2, SECTM1, SEMA4G, SEMA5A, SEMA7A, SEPTIN4, SEPTIN6, SERPINA11, SERPINA12, SERPINA5, SERPINA6, SGCE, SH3BP4, SH3GL3, SH3RF3, SHBG, SHD, SHF, SHH, SHISA4, SHROOM2, SIAH2, SLC12A1, SLC12A9, SLC13A2, SLC13A3, SLC13A5, SLC15A1, SLC16A1, SLC16A11, SLC16A12, SLC16A7, SLC17A3, SLC17A4, SLC17A9, SLC1A2, SLC1A7, SLC22A1, SLC22A10, SLC22A11, SLC22A12, SLC22A3, SLC22A4, SLC22A7, SLC22A9, SLC23A2, SLC25A18, SLC25A30, SLC27A3, SLC27A5, SLC30A2, SLC38A2, SLC38A3, SLC38A4, SLC39A5, SLC3A2, SLC43A1, SLC43A3, SLC45A3, SLC46A3, SLC4A4, SLC51B, SLC5A6, SLC5A9, SLC67A1, SLC6A1, SLC6A11, SLC6A12, SLC6A13, SLC6A2, SLC7A11, SLC7A2, SLC9D1, SLCO1B3, SLCO4C1, SLPI, SMARCA1, SMIM24, SMIM32, SMO, SMPX, SMR3A, SMYD2, SNAI2, SNCG, SNORC, SNX10, SNX22, SOAT2, SOD1, SOD2, SORCS2, SORD, SOWAHA, SP5, SPAG5, SPARCL1, SPC24, SPHK1, SPINK1, SPINT1, SPINT2, SPP1, SPP2, SQSTM1, SRARP, SRXN1, SSC4D, SSTR1, ST3GAL6, STAP2, STARD10, STARD13, STEAP1, STMN1, SULT1B1, SULT2A1, SULT4A1, SUSD3, SUSD4, SVBP, SYBU, SYNGR1, SYT12, SYT17, SYT7, TBC1D9, TBX15, TBX3, TBX4, TCEA2, TCEAL1, TCEAL8, TCF19, TCF7, TCF7L1, TDO2, TEC, TENM2, TF, TGIF1, TGM3, THSD1, TIMM17A, TIMP1, TIPE1, TJP3, TKT, TLE2, TM4SF1, TM4SF4, TM4SF5, TMC4, TMCC1, TMEM100, TMEM139, TMEM150C, TMEM198, TMEM200B, TMEM245, TMEM252, TMEM268, TMEM45A, TMEM45B, TMEM64, TMEM82, TMEM86B, TMEM97, TMOD1, TMPRSS6, TMPRSS9, TNFAIP3, TNFRSF19, TNFSF10, TNS3, TOP2A, TOR3A, TOX3, TPD52L1, TPST1, TPX2, TRIB2, TRIB3, TRIM16, TRIM54, TRIP6, TRNP1, TROAP, TRPV4, TSC22D1, TSC22D3, TSKU, TSPAN12, TSPAN5, TSPO, TSTD1, TTC39C, TTC9, TTPA, TTR, TUT7, TWIST2, TXNRD1, TYMS, UBE2C, UBE2QL1, UBXN10, UGCG, UGGT1, UGT1A1, UGT1A3, UGT1A4, UGT1A6, UGT1A9, UGT2B10, UGT2B11, UGT2B15, UGT2B4, UGT2B7, UNC93A, UPK3A, UROC1, USH1C, UST, VCAM1, VEGFB, VEGFD, VIL1, VLDLR, VNN1, VNN2, VSTM2L, VSTM4, VTN, WASHC3, WLS, WNT5B, WWC3, XDH, ZBTB18, ZBTB38, ZDHHC14, ZFAND5, ZG16, ZIC2, ZNF385D, ZNF496, ZNF503, ZNF703, ZNF775, ZNF83, ZWINT, ZYX

Column: Table1.XLSX-cluster_2_and_cluster_4-DEGs_between_cluster_2_and_cluster_4
Caption: Click here for additional data file
Genes (1421): A1BG, A1CF, A2M, AADAC, AASS, ABAT, ABCA6, ABCB11, ABCB4, ABCC1, ABCG1, ABHD15, ABI3, ABR, ABRACL, ACACB, ACADSB, ACAP1, ACBD4, ACKR1, ACMSD, ACOT12, ACOX1, ACOX2, ACP5, ACSM2A, ACSM2B, ACSS1, ACTB, ADA, ADA2, ADAM8, ADAMDEC1, ADAMTS2, ADAMTSL4, ADAP2, ADGRE5, ADH1A, ADH1B, ADH4, ADHFE1, AEBP1, AFM, AFP, AGR2, AGT, AGTRAP, AGXT, AHSG, AIF1, AIM2, AKNA, AKR1B1, AKR1B10, AKR1C1, AKR1D1, ALAD, ALDH2, ALDH3A1, ALDH5A1, ALDH6A1, ALDH7A1, ALDH8A1, ALDOA, ALDOB, ALOX5, ALOX5AP, AMDHD1, ANG, ANGPTL2, ANGPTL3, ANGPTL4, ANGPTL8, ANKRD22, ANO1, ANO9, ANXA1, ANXA10, ANXA2, ANXA5, AOAH, AP1S2, APBA1, APBB1IP, APOA1, APOA2, APOA5, APOB, APOBEC3C, APOBEC3D, APOBEC3G, APOBEC3H, APOBR, APOC2, APOC3, APOH, APOL1, APOL2, APOL3, APOL4, AQP9, ARG1, ARHGAP15, ARHGAP25, ARHGAP30, ARHGAP4, ARHGAP45, ARHGAP9, ARHGDIB, ARHGEF2, ARHGEF3, ARHGEF6, ARID3C, ARL4C, ARPC1B, ARPC2, ASAH1, ASB2, ASCL2, ASNS, ASPDH, ASPH, ATP13A2, ATP1B3, ATP2A3, ATP2B2, ATRN, AURKB, AVPR1A, AXL, AZGP1, B2M, BAAT, BACE2, BAK1, BAMBI, BASP1, BATF, BATF2, BBOX1, BCKDHB, BCL2A1, BDH1, BGN, BHLHE41, BHMT, BHMT2, BIN2, BIRC3, BKGD, BLVRA, BPHL, BST2, BTD, BTG2, BTK, BTN3A1, BTN3A2, BTN3A3, C11orf96, C16orf54, C19orf38, C1QA, C1QB, C1QC, C1QTNF1, C1orf162, C1orf54, C3AR1, C5AR1, C6, C8B, CA9, CADM1, CALHM2, CALHM6, CAPG, CAPN5, CAPZB, CARD11, CARD16, CASP1, CASP4, CAT, CAVIN1, CCDC80, CCDC88B, CCL13, CCL15, CCL16, CCL18, CCL19, CCL2, CCL20, CCL21, CCL24, CCL25, CCL3, CCL3L3, CCL4, CCL4L2, CCL5, CCL8, CCN1, CCND2, CCND3, CCR1, CCR2, CCR5, CCR7, CCRL2, CD163, CD180, CD19, CD1C, CD2, CD209, CD244, CD247, CD27, CD274, CD300A, CD300C, CD300LF, CD33, CD37, CD38, CD3D, CD3E, CD3G, CD4, CD40, CD44, CD48, CD5, CD52, CD53, CD5L, CD6, CD68, CD69, CD7, CD72, CD74, CD79A, CD79B, CD83, CD84, CD86, CD8A, CD8B, CD96, CDC20, CDC25B, CDH1, CDHR5, CDKN2D, CDO1, CEACAM21, CELF2, CERKL, CERS2, CES2, CES3, CETP, CFD, CFHR1, CFHR2, CFHR5, CFP, CGN, CGNL1, CHAD, CHI3L1, CHI3L2, CHIT1, CHST11, CHST13, CHST2, CIITA, CKS2, CLDN1, CLDN14, CLDN15, CLDN2, CLDN3, CLEC10A, CLEC12A, CLEC2B, CLEC2D, CLEC4A, CLEC4E, CLEC7A, CLIC1, CLIC2, CLIC3, CLRN3, CLSTN1, CMKLR1, CMTM3, CMTM7, CMTM8, CNGA1, CNTFR, COL16A1, COL18A1, COL1A1, COL1A2, COL3A1, COL5A1, COL6A1, COL6A2, COL6A3, CORO1A, CORO7, COTL1, COX7B2, COXFA4L3, CPB2, CPN1, CPN2, CPS1, CPVL, CPXM1, CREB3L1, CRP, CRTAM, CRYAB, CSF1, CSF1R, CSF2RA, CSF2RB, CSF3R, CST1, CST3, CST7, CTDNEP1, CTH, CTHRC1, CTLA4, CTSC, CTSK, CTSS, CTSW, CXCL1, CXCL10, CXCL11, CXCL12, CXCL13, CXCL14, CXCL17, CXCL5, CXCL6, CXCL8, CXCL9, CXCR3, CXCR4, CXCR6, CYBA, CYBB, CYP17A1, CYP2A13, CYP2A6, CYP2A7, CYP2B6, CYP2C8, CYP2C9, CYP2D6, CYP2D7, CYP2J2, CYP2S1, CYP3A4, CYP3A5, CYP4A11, CYP4A22, CYP4F12, CYP4F2, CYP4F22, CYP4F3, CYP4V2, CYP7A1, CYP8B1, CYRIB, CYTH4, CYTIP, DAB2, DAO, DAPP1, DCN, DCXR, DEF6, DENND2D, DERL3, DGAT2, DGKA, DHRS1, DHTKD1, DIO1, DKK3, DMGDH, DOCK10, DOCK11, DOCK2, DOCK8, DOK1, DOK2, DOK3, DPEP1, DPT, DPYS, DPYSL3, DRAM1, DUOXA2, DUSP2, DUSP4, DUSP5, EBI3, EFEMP1, EFHD2, EGLN3, EGR1, EGR2, EHBP1L1, EHHADH, ELF4, ELFN1, ELOVL2, EMB, EMILIN1, EMILIN2, EMP3, ENG, ENHO, ENO1, ENO2, ENO3, ENTPD5, ENTPD8, EOMES, EPB41L3, EPHA1, EPHX1, EPHX2, EPS8L3, EPSTI1, ERAP2, ERRFI1, ESPN, ETNK2, ETNPPL, ETS1, ETV4, ETV5, ETV7, EVA1B, EVI2A, EVI2B, EVL, EZR, F10, F11, F11R, F12, F13A1, F13B, F2, F5, F7, F9, FABP3, FABP5, FAM110A, FAM78A, FASLG, FAXDC2, FBLN1, FBLN2, FBP1, FBXO2, FCER1G, FCGR1A, FCGR2A, FCGR3A, FCHO1, FCMR, FCN1, FCN3, FDCSP, FERMT3, FETUB, FGD2, FGD3, FGF21, FGGY, FGL2, FGR, FHL3, FKBP10, FLI1, FLNA, FMNL1, FMNL2, FMO3, FMO4, FMO5, FMOD, FN3K, FNDC5, FOLR2, FOS, FOXA2, FPR1, FPR3, FRZB, FSCN1, FSTL1, FSTL3, FTL, FXYD1, FXYD5, FYB1, FYB2, FYN, G0S2, G6PC1, G6PD, GAL3ST4, GALK1, GAS7, GATA3, GATM, GBGT1, GBP1, GBP2, GBP3, GBP4, GBP5, GCGR, GCK, GEM, GFI1, GGT5, GGTA1, GHR, GIMAP1, GIMAP2, GIMAP4, GIMAP6, GIMAP7, GIMAP8, GJB1, GLIPR1, GLIPR2, GLS2, GLT1D1, GLYAT, GLYATL1, GLYCTK, GM2A, GMFG, GMIP, GNA15, GNB4, GNG2, GNGT2, GNLY, GNMT, GOLM1, GPAM, GPBAR1, GPD1, GPLD1, GPNMB, GPR132, GPR137B, GPR171, GPR183, GPR34, GPR37, GPR65, GPR68, GPSM3, GPT, GPT2, GPX2, GRN, GSN, GSTA1, GSTP1, GYG1, GYPC, GYS2, GZMA, GZMB, GZMH, GZMK, GZMM, HAAO, HACD2, HAL, HAMP, HAO1, HAO2, HAPLN3, HAVCR2, HBA2, HBB, HCK, HCLS1, HCST, HFE, HGD, HJV, HK1, HK2, HK3, HLA-A, HLA-B, HLA-C, HLA-DMA, HLA-DMB, HLA-DOA, HLA-DOB, HLA-DPA1, HLA-DPB1, HLA-DQA1, HLA-DQA2, HLA-DQB1, HLA-DQB2, HLA-DRA, HLA-DRB1, HLA-DRB5, HLA-E, HLA-F, HLA-G, HMGA1, HMGCS2, HMOX1, HNF4A, HOMER2, HOMER3, HP, HPD, HPGD, HPN, HPR, HPSE, HPX, HRG, HSD11B1, HSD17B13, HSD17B14, HSD17B6, HSD17B8, HSH2D, HSPA1B, HSPA6, HSPB8, HTRA3, HVCN1, ICAM1, ICOS, ID1, ID3, IDO1, IER3, IER5L, IFI16, IFI27, IFI27L2, IFI35, IFI44, IFI44L, IFI6, IFIT3, IFITM1, IFITM2, IFNG, IFNGR2, IGF2, IGFALS, IGFBP3, IGFBP6, IGFBP7, IGL, IGLL5, IGSF23, IGSF6, IKBKE, IKZF1, IKZF3, IL10RA, IL12RB1, IL15RA, IL16, IL18, IL18BP, IL21R, IL24, IL27RA, IL2RA, IL2RB, IL2RG, IL32, IL4I1, IL6R, IL7R, IMPDH1, INHBB, INHBC, INHBE, INMT, INPP5D, INSIG1, IQGAP1, IRF1, IRF4, IRF6, IRF8, ISG15, ISG20, ISLR, ITGA3, ITGAL, ITGAM, ITGAX, ITGB2, ITIH2, ITIH3, ITK, ITM2A, ITM2C, IYD, JAK3, JAML, JCHAIN, JPT1, JSRP1, JUNB, KCNAB2, KCNJ5, KCNK6, KCNN4, KCTD12, KHK, KIF2C, KLF15, KLF2, KLF4, KLHDC7B, KLKB1, KLRB1, KNG1, KRT19, KRT23, LAG3, LAIR1, LAMP3, LAP3, LAPTM5, LAT2, LBH, LCK, LCN2, LCP1, LCP2, LDAF1, LDHB, LDHD, LECT2, LEF1, LEPR, LFNG, LGALS1, LGALS2, LGALS3, LGALS3BP, LGALS4, LGALS9, LGMN, LHFPL2, LIF, LILRA5, LILRB1, LILRB2, LILRB4, LIMD2, LIMK1, LIMK2, LOC102724971, LOXL1, LPAR2, LPAR5, LPAR6, LPCAT1, LPCAT4, LPXN, LRRC25, LRRC3, LSP1, LST1, LTA, LTB, LUM, LXN, LY6E, LY86, LY96, LYL1, LYN, LYZ, MAB21L4, MAF1, MAL, MAMDC4, MAP4K1, MAP7D1, MARCKS, MARCKSL1, MARCO, MARVELD1, MARVELD2, MASP1, MASP2, MAT1A, MATK, MCOLN2, MCUB, MDFIC, MDK, ME1, METRNL, MFAP4, MFGE8, MFNG, MGP, MICAL1, MILR1, MLKL, MLXIPL, MMD, MMP1, MMP12, MMP14, MMP2, MMP7, MMP9, MMUT, MNDA, MOB3A, MOGAT3, MOXD1, MPDZ, MPEG1, MPZ, MRC2, MS4A1, MS4A4A, MS4A6A, MS4A7, MSC, MSN, MSR1, MST1, MT-ATP8, MT-ND4L, MT-ND5, MT1E, MT1G, MT1H, MT2A, MTARC1, MTARC2, MTHFD1L, MTHFD2, MTHFS, MVP, MX1, MX2, MXRA8, MYBL2, MYC, MYCL, MYL9, MYO1F, MYO1G, MYOF, MZB1, NAGK, NAGS, NBDY, NBL1, NCEH1, NCF1, NCF2, NCF4, NCKAP1L, NCOR2, NCR3, NDN, NDRG1, NDRG2, NECAP2, NFAM1, NFE2L3, NFKBIE, NIBAN1, NIBAN2, NICOL1, NKG7, NLRC5, NMI, NNMT, NNT, NPC2, NPDC1, NPL, NQO1, NR1I2, NR1I3, NRGN, NRP1, NRROS, NTS, OAS2, OAS3, OGDHL, OLFM2, OLFML2B, OLFML3, OR2I1, OSCAR, OSMR, OTC, OTULINL, OXER1, P2RY10, P2RY13, P2RY6, P3H3, PACS1, PAG1, PAGE2, PAH, PALLD, PARVB, PARVG, PCED1B, PCK1, PCK2, PCP4L1, PCSK6, PDCD1, PDCD1LG2, PDE6G, PDK4, PDLIM7, PECAM1, PECR, PFKFB1, PFKFB3, PFKP, PFN1, PFN2, PGC, PGLYRP2, PGRMC1, PHLDA2, PHYH, PIK3CD, PIK3IP1, PIK3R5, PILRA, PIM2, PIP4K2A, PIPOX, PKIB, PKLR, PKM, PLA1A, PLA2G12B, PLA2G2A, PLA2G2D, PLA2G7, PLAAT4, PLAC8, PLAU, PLAUR, PLBD1, PLCB2, PLEK, PLEK2, PLEKHA2, PLEKHA4, PLEKHB2, PLEKHF1, PLEKHO1, PLEKHO2, PLG, PLIN5, PLK3, PLSCR1, PLTP, PML, PMP22, PNMA1, PON1, PON3, POR, POSTN, POU2AF1, PPARGC1A, PPM1M, PPP1R16B, PPP1R18, PPP1R1A, PPP1R3B, PPP1R9B, PPT1, PRAP1, PRDM1, PRELP, PREX1, PRF1, PRG4, PRKAB2, PRKCB, PRKCD, PRKCH, PRNP, PROC, PROCR, PRODH, PROX1, PROZ, PRR15L, PRXL2A, PSMB10, PSMB8, PSMB9, PSME2, PSTPIP1, PTAFR, PTGDS, PTGER4, PTGES, PTGR1, PTGS1, PTN, PTP4A3, PTPN22, PTPN6, PTPN7, PTPRC, PTTG1, PXMP2, PYCARD, PYHIN1, QSOX1, RAB17, RAB20, RAB31, RAB32, RAB33A, RAB3IL1, RAB42, RAB7B, RAC2, RAMP1, RAPGEF4, RARRES1, RASA3, RASAL3, RASGRP1, RASSF2, RASSF5, RBP4, RCC2, RCSD1, RDH16, REC8, REEP6, REG1A, REG3A, RELN, REN, RENBP, RETREG1, RGL1, RGN, RGS1, RGS10, RGS19, RGS2, RHBDF2, RHOG, RHOH, RIDA, RIPK2, RIPK3, RNASE1, RNASE6, RNASET2, RNF145, RNF19B, RORC, RPP25, RPS4Y1, RRAD, RRAS, RTN4RL2, RTP3, RUNX3, S100A11, S100A13, S100A4, S100A6, S100A8, S100A9, S100B, S100P, S1PR4, SAA1, SAA2, SAA2-SAA4, SAA4, SAMD9, SAMD9L, SAMHD1, SAMSN1, SARDH, SASH3, SC5D, SCIMP, SCP2, SCPEP1, SCRN1, SDC1, SDC3, SDS, SEC14L2, SECTM1, SEL1L3, SELENBP1, SELENOM, SELENOW, SELL, SELPLG, SEMA4A, SEMA4D, SEPTIN1, SERPINA11, SERPINA4, SERPINA5, SERPINA6, SERPINB1, SERPINB9, SERPINC1, SERPIND1, SERPINE1, SFXN3, SH2D1A, SH2D2A, SH3BGRL, SH3BGRL3, SH3BP1, SH3KBP1, SHD, SHMT1, SIGLEC1, SIGLEC10, SIGLEC14, SIGLEC7, SIGLEC9, SIK2, SIRPG, SIT1, SKAP1, SLA, SLA2, SLAMF1, SLAMF6, SLAMF7, SLAMF8, SLC10A1, SLC15A3, SLC16A3, SLC17A4, SLC1A3, SLC1A5, SLC22A1, SLC22A7, SLC22A9, SLC25A10, SLC25A15, SLC25A47, SLC27A2, SLC27A5, SLC28A1, SLC2A1, SLC2A2, SLC2A3, SLC2A6, SLC30A10, SLC37A2, SLC38A1, SLC38A3, SLC38A4, SLC38A5, SLC39A4, SLC39A5, SLC41A2, SLC43A2, SLC47A1, SLC51A, SLC52A2, SLC6A1, SLC6A12, SLC6A6, SLC6A8, SLC75A1, SLC7A2, SLC7A5, SLC7A7, SLC7A8, SLC9A9, SLCO1B1, SLCO2B1, SLFN11, SLPI, SMIM10, SMO, SMOC1, SMOC2, SMOX, SNCG, SNX10, SNX20, SOCS1, SOCS3, SOD2, SOD3, SORBS2, SOWAHA, SP140, SPDYC, SPHK1, SPI1, SPINK1, SPINT1, SPINT2, SPN, SPOCK2, SPP1, SPP2, SRC, SRD5A1, SRGN, SRPX, SRPX2, ST6GALNAC4, ST8SIA4, STAB1, STAC3, STAT1, STAT5A, STEAP1, STING1, STK10, STK17A, STK17B, STX11, SUGCT, SULT2A1, SUSD3, SYK, SYT7, SYTL1, SYTL3, TAGAP, TAGLN, TAP1, TAP2, TAPBP, TASL, TAT, TAX1BP3, TBC1D10C, TBC1D9, TBX21, TBXAS1, TCIRG1, TCN2, TEAD2, TEAD4, TESC, TF, TFF1, TFF2, TFF3, TFR2, TGFB1, TGM2, THBS1, THBS2, THBS4, THEMIS2, THRSP, THY1, TIGIT, TIMD4, TIMP1, TIMP2, TIPE2, TKT, TLCD4, TLR2, TLR8, TM4SF1, TM4SF4, TM6SF2, TM7SF2, TMC6, TMC8, TMEM106A, TMEM119, TMEM220, TMEM229B, TMEM243, TMEM51, TMEM82, TMEM92, TMIGD3, TMPRSS3, TMPRSS6, TMSB10, TMSB4X, TMT1A, TNC, TNFAIP2, TNFAIP3, TNFAIP8, TNFRSF11B, TNFRSF17, TNFRSF18, TNFRSF1B, TNFRSF21, TNFRSF4, TNFRSF9, TNFSF12, TNFSF13B, TOB1, TOR4A, TOX, TPM2, TPM4, TRAF1, TRAF3IP3, TRAFD1, TRAPPC1, TREM2, TRIM16, TRIM21, TRIM22, TRIM31, TRIM69, TRNP1, TRO, TRPM2, TRPV2, TSC22D4, TSPAN15, TSPAN4, TSPO, TST, TSTD1, TTC36, TTC39C, TTR, TTYH3, TUBA1A, TUBA4A, TUBB6, TXNRD1, TYMP, TYROBP, UBASH3A, UBD, UBE2L6, UCHL1, UCP2, UGT2B11, UNC13D, UNC93B1, UPB1, UROC1, VAMP5, VASP, VAV1, VCAM1, VIM, VMO1, VNN2, VOPP1, VSIG4, VSIR, VTN, WARS1, WAS, WDFY4, WIPF1, XCL2, XDH, YBX3, YWHAZ, ZAP70, ZBED2, ZBP1, ZG16, ZNF385A, ZNF683
